Gene lists read by software from the paper's tables and supplementary files (Rummagene). Names were converted to human gene symbols, whatever the organism studied; row order is not kept.

Genes (56): UGT2B4, MND1, PDPN, CYB5R2, FOXD4L4, RPL27, FOXD4L3, IFNB1, SLC3A1, PGF, TAS2R50, MRPL20, APOC2, TP53TG3, NUSAP1, PTPRO, PRC1, BEND6, DEFB128, P3H1, ZG16, FADS2, ZNF286A, SPON2, ITGBL1, IFNA10, TMEM255B, RTEL1, RSPH10B, TRPC6, CCN6, TMEM278, MAEL, ASB4, OR10X1, PIH1D2, SINHCAF, CCDC198, MCM8, UBD, POGLUT2, PACC1, OR10G3, DEFB119, KIR2DL2, CCN4, CIP2A, SLC43A3, SRPX2, HOXB6, CCL3L1, CEACAM8, CALHM5, LEFTY1, SPRR2A, CCDC154
Column: 12672_2025_3385_MOESM2_ESM.xlsx-venn-GEO

Genes (398): CENPK, LEF1, ASPN, COL1A1, FAR2, KIF4A, CEACAM7, ETV4, MMP3, MMP7, LMNB1, C4BPA, TTYH3, ACHE, KIF18A, AJUBA, SERPINB2, UBE2C, TNFSF4, UHRF1, MSR1, AURKA, OTUB2, ECT2, EPHB2, PODNL1, RUMY4, FNDC1, DTL, MARVELD3, ERCC6L, AURKB, RPP40, SCEL, SERPINE2, F2R, TNFRSF12A, SLC19A3, KNL1, CDT1, APLNR, DSCC1, MUC12, ADORA2B, GRIN2D, LOXL2, FKBP10, KIF2C, APOBEC3B, SLC6A14, CDK1, SULT2B1, MOCOS, RAD51AP1, OLFM4, CXCL9, STEAP1, MUC2, SERPINE1, SFTA2, CD276, MMP11, ITGB8, MELK, KIF15, COMP, CDKN3, MSC, CXCL16, HOXA11, SERPINB3, SPC25, KRT7, CENPF, MAD2L1, STRA6, SULF2, PRSS3, TTK, VCAN, A1CF, SLC39A5, ORC1, WNT2, GPRC5A, CKS2, BRCA2, ALKAL1, STRIP2, PLK1, CRABP2, PRSS22, EPYC, AOC1, CEP55, COL5A2, COL4A1, PRRX1, PPM1N, NOX4, MISP, ASF1B, C2, ANXA13, CLEC5A, CLSPN, REG4, CDC25C, GJB2, GTSE1, CLDN3, STK31, P2RY6, ANGPT2, UBE2T, CCNA2, BGN, OLR1, TYMS, TFF3, ADAM12, SKA3, COL11A1, RFC3, FANCI, CPS1, SLCO1B3, CCNE1, SLC28A3, RCN3, SACK1H, RAD51, ABHD11, CXCL10, MKI67, PRND, LAIR2, IQGAP3, CDKN2A, CDCA3, MMS22L, CDCA5, CDH17, TRIM15, CKAP2, SAPCD2, FCGR1A, CXCL8, GGH, MYB, INHBA, KIF23, COL1A2, SUCNR1, NUF2, CDCA8, SERPINH1, CCNB1, NETO2, PMEPA1, COL8A1, RNASE2, SLC16A13, HEPH, GPR158, ENC1, AGT, OSM, PTTG1, LZTS1, MDK, HMCN1, TICRR, RELT, CCNB2, CXCL11, WDHD1, IDO1, SERPINB5, TDO2, PRAP1, NOX1, CDC25B, NCAPG, DKK1, DLGAP5, CDX2, SLC7A7, DNA2, SDS, ITGAX, HOXC13, PLEKHS1, SPARC, PBK, BMP1, CLDN15, TREM2, KIF14, DSG3, HOXA13, SERPINB4, TRIP13, TMT1B, OSMR, TLCD1, CLDN1, GAL3ST4, CXCL5, POLR3G, GINS1, TNFRSF11B, MMP1, CDC20, TRIM29, ARHGAP11A, DIO2, HELLS, KRT6B, RTKN2, LIPG, BRIP1, COL10A1, HMMR, MCM4, ATAD5, PUS7, SPINK4, CST1, OLFML2B, PARPBP, SNAI1, CPXM1, GAST, ILDR1, ASPM, KLK6, LRP8, SEMA7A, VAV2, KIF11, TIMELESS, EXO1, FAP, BUB1B, XRCC2, LAMC2, F2RL2, SGO1, CCNF, NEIL3, ATP11A, TFAP2C, BUB1, CLRN3, P4HA3, COL6A3, ATAD2, RAD54B, PI3, PLAU, MTMR11, HOXC11, EFNA3, BICD1, CHI3L1, VIL1, MMP13, APOE, IL1A, CEMIP, NDC80, CDH3, KIFC1, COL3A1, PPP1R1B, POLQ, SHCBP1, CEACAM6, TNS4, TNFSF15, KIF20B, CAMK2N1, GUCY2C, DMBT1, SPSB2, CTSV, HOXB13, CLEC11A, KRT23, SULF1, HOXB9, KIF22, KRT80, MFAP2, ZWINT, HKDC1, ESM1, CCL18, ADAMTS2, EFNA2, PCED1B, TIMP1, RARRES1, THY1, PRR5L, CKAP2L, DDIAS, HMGB3, WNT5A, CT83, GPA33, OVOL1, ADGRF4, FOXM1, SPP1, BIRC5, HOXB7, SPAG5, PRR11, PGM2L1, MXRA5, NALF1, PLA2G2A, CDCA7, PDX1, ADH6, MUC17, HOXA10, RRM2, KIF20A, FANCB, STIL, GJB3, SKA1, CLDN4, LY6E, CLDN2, ITGA2, NID2, MYBL2, DEPDC1B, NPSR1, ASCL2, MEP1A, TOP2A, HJURP, TPX2, E2F7, CDC45, COL5A1, PON2, MTBP, OIP5, CCL20, PTK7, CTHRC1, CDC7, NCAPH, FAM111B, NUP62CL, SFRP4, CDH11, PCLAF, CLDN7, DEPDC1, DIAPH3, PLA2G7, LGR5, CHEK1, MMP14, THBS2, ANLN, KLK7, CHRDL2, KIF26B, TEAD4, CXCL1, DSC3, TK1, LILRB4, EGFL6, ZNF367, CYP2B6, SNX10, TM4SF20, MMP12, AGMAT, IL23A, COL12A1, CDCA2, MSLN, CCDC34, MTHFD1L, S100A6, ADGRG7, CDC6, CHRNA5
Column: 12672_2025_3385_MOESM2_ESM.xlsx-venn-TCGA_GEO

Paper: PMC12354937
